Paper: PMC3637860
Gene lists read by software from the paper's tables and supplementary files (Rummagene). Names were converted to human gene symbols, whatever the organism studied; row order is not kept.

Column: v1.xml-Table_1-Gene
Genes (10): APP BUB1B DYRK1A IL1RAPL1 MAPT NLGN3 NLGN4X PSEN1 PSEN2 SOD1
